Paper: PMC5551568
Gene lists read by software from the paper's tables and supplementary files (Rummagene). Names were converted to human gene symbols, whatever the organism studied; row order is not kept.

Column: JEM_20161595_TableS1.xlsx-LGMP_VS_GMP_UP-Table_S1_List_of_genes_up-regulated_comparing_LGMPs_with_normal_GMPs_P_adj_0_05
Caption: Table S1 (Excel file)
Genes (1055): ADORA2B, LATS2, ATP6V1E1, CDKN2C, GABRB3, PLD3, CCNG2, ALDH3A2, LAD1, CCR4, PMAIP1, ARHGAP4, MYO1F, FRYL, CPEB4, RUNX2, FHDC1, NRG4, TLR1, GLCCI1, MINDY1, SMAGP, TBCEL, CHERP, TULP4, FYB1, IL10RB, LAPTM5, TRAFD1, SNAP23, HACD4, NCKAP1L, TTC14, ALDH3B1, CRTAC1, TGM2, RTP3, DHRS11, CD47, PARP8, CDK5R1, ITGB5, ELOVL7, ARHGEF18, COTL1, NMNAT1, COL5A3, CXCL14, DGKG, CSTB, NATD1, GNS, RSRP1, GIT2, STAU2, IL33, CGNL1, CD52, GRN, MAP3K3, PGLYRP1, MCEE, NEUROD4, ASB8, SEMA7A, BTD, RAC1, B4GALNT1, ALDOC, GDI1, LRRFIP1, AGTRAP, RETREG2, SLC6A2, SCRN2, LAMTOR3, HESX1, GSN, VAMP1, SORT1, ITGAE, TNRC6A, PLEKHA2, PRRC1, BNIP3L, PARP4, RASL10A, ACTR3, STK4, SYK, GPSM3, RABGGTA, HINT3, TM7SF3, MAG, NLN, LRP1, RASL12, MAPRE3, TNFRSF18, FSCN1, TMEM9B, CILP2, TPM4, PFN1, UGP2, RAB4B, COPZ2, DDX60, LST1, SLC12A5, SERTAD3, FHIP1B, LAMP2, KLHDC2, ATP6V0A1, MGST1, METTL27, PLP1, IKBKB, LY86, ATOSB, FES, TXNIP, BCAR1, GLIS1, RGS14, ANXA11, ARPC5, DNMT3L, PSENEN, ADI1, GLMP, CTSB, LRRK2, MYCL, PLD4, SPI1, MBD6, MYO1E, CD5, KRTAP13-1, WNT11, BROX, PDE3A, UNC119, SLC1A1, SIPA1L2, CCDC12, TSTD1, SH3BGRL3, GP1BB, SIRT7, EPC1, RDH14, RAC2, NR2E3, SAT1, PLOD1, SLU7, LCE1D, TMC6, PDE1B, ACAD11, VEGFA, GRK2, PDPK1, MLLT1, CXCR4, NID2, ACP2, DOCK8, MSLN, ERVW-1, IL15, WASF3, CEP70, CACNA2D2, SGIP1, DHRS1, E2F3, TNFRSF13B, GLIS2, CROT, PCYT1A, RPS6KA2, SLC25A45, GPC1, TRPV2, HMCES, RP9, PGGHG, DNAJC5, SETD4, FDX1, SH3KBP1, ARHGEF1, TOB2, FRS3, SASH3, DGKA, ARID2, MGLL, SLPI, ABI1, CCR7, MYH9, CNN2, FBXO9, PRSS2, NIN, REEP3, CD244, FURIN, PLXND1, ALOX5AP, ADIPOR1, ATG5, ETS2, GLI1, SYNGR1, PHIP, SHISA2, HIGD2A, TJP3, KDM3A, MOB1A, NR3C1, SLC13A3, WDR1, YIPF7, LRP4, IQGAP1, HCFC1R1, FMR1, PTGR1, CNOT6L, RNF157, DEPDC7, PCP2, STXBP2, FCER1G, PAX3, GIMAP4, CKLF, RNF43, UTRN, DSTN, COL4A1, SLC5A11, NBEAL2, SLAMF9, PADI3, ANKRD44, NFKB1, ITPR2, PFN2, FXYD1, NECTIN2, FLNA, CAPNS1, CRLF2, HAPLN2, STAG3, EXD2, ABHD5, CTBS, MSL1, CHFR, KANSL1L, CD80, S100A13, BLVRB, ARSG, DYNLT5, FFAR2, MAN2A1, EBI3, CATSPER2, RHD, GDPD3, STX7, PRSS21, IL7, TRAPPC2L, COL1A1, PTPN14, GBA1, SP100, ATP6V0E1, ARHGAP9, CDKN1B, C1QTNF12, POLD4, TPD52L1, BCKDHA, HIPK3, MYO7A, HCK, RNF130, PPP4R3B, DBNDD2, JARID2, UBE2M, ARHGDIB, CTSW, KDF1, F10, EPS8L1, LCP2, XPC, AVPR1A, TMEM151B, KCNK3, WDR26, AP3M2, MOGAT2, MSRB1, DRAM1, GTF2A1, WIPI1, CTNNA1, KIF2A, PKIB, SLC39A3, AOAH, REV1, SH3BP1, ERBB4, JADE1, MYO1G, RSU1, FLOT1, SLC38A10, PIGC, BET1L, TMC2, BHLHE40, HOXA5, INPP5J, CCM2, HNRNPA2B1, OSTF1, ACYP1, DCXR, ABHD6, CAPG, NCOA6, ZYX, RAB43, NDEL1, RNASEK, CNNM1, CYBA, ARNT, CEMIP2, TCN2, TLE6, TK2, MXI1, KRTAP12-1, WDR20, MKRN1, MAP4K4, GNRHR, SKIL, HP, STAT3, INPP4A, DNAJC4, LGALS3, BCKDK, DMRTB1, EVI2A, PDE8A, MASP1, CRYGS, OMA1, TRIM59, SLAMF1, ALDH3A1, LCP1, UBA7, AKIRIN1, AP1S2, AKNA, CCDC80, MYOM1, NR5A1, PDGFRB, CTDSP1, VASP, PFDN5, NKAPL, DEF8, SH3BP5, PFKFB2, MICU1, IRS2, THEMIS2, ICOSLG, FMR1NB, GSTM2, SEMA4D, CDH5, CFTR, BAD, RYR1, RAD17, SHKBP1, SOWAHC, CLIC1, EML5, CDC42BPA, EXOC4, CORO1B, PRR13, TOLLIP, CSRP2, MSR1, TUBB2A, PTPRE, GLIPR1, ARHGEF28, PGAP6, SREBF1, PITHD1, TSPAN17, ID1, H1-0, GRTP1, GRINA, CDC37L1, SLC9B1, COL11A2, LIN28A, SELENOT, UCP2, PITPNM1, BCL2L11, MTFR2, PAX4, CD33, OSBPL9, MST1R, CCL11, GPSM2, NUCB2, RHOG, TMEM150A, LAMTOR4, CEP112, ROGDI, PM20D1, STK10, TGM1, RABGEF1, DAPK1, RBM5, NHSL2, F5, CBX8, FITM1, MBD1, NEK1, SGK3, AMPD3, CD82, NDUFAF3, RUNX1T1, PRKAR1B, STAM, GMFG, CMTM8, HOXA10, BIRC3, HOXA7, TINAGL1, TLN1, RREB1, RHOJ, NHERF4, MBOAT7, PCP4L1, RABGAP1L, NEU1, ARHGAP45, LIFR, NIPBL, PXMP4, CHST12, ADD3, SNAPC3, RIPK4, LIMA1, DOK3, CD37, MAPRE2, AADAT, OSMR, B3GNT8, CMC2, TTLL3, MLLT10, FAM161A, DNAJC10, SHARPIN, GRK4, EPHA7, ID2, CD300LF, RAP2B, HOXA2, TOR4A, PIK3C2A, NQO2, CDH2, PLAGL2, CD44, CAMK1D, FECH, VCAM1, CAST, CLMP, ATP7B, SGPP1, C12orf57, PADI2, YPEL3, FGD6, SLC66A3, ATP1B1, SLC35D1, CEACAM1, GNG12, SLC25A11, EDARADD, NCF4, TMEM71, ATP6V0D1, SKAP2, FBLN7, BIN3, EFNB1, ISCA2, UNC45A, CD302, VIM, VPS11, TAX1BP1, CD68, ZDHHC8, NPTN, PBX3, ITM2B, IL2RA, OSBPL6, UBE3C, HOXA3, SCAMP2, SCML4, PNKP, CASQ2, MANBA, LPAR1, CUL1, CFLAR, RNF14, DCUN1D1, LYN, TXNDC5, PPP1R18, CD180, TYROBP, PTPN6, SATB2, MAFG, MAP3K14, PKP3, OTUD7A, EVI2B, SCLY, OPRL1, CYP24A1, TRIOBP, NDFIP1, CD28, RB1, NR2C1, PHYH, ITGB7, VPS54, HCST, HTATIP2, SUV39H2, HP1BP3, LMBR1, PTPRO, FBLN2, ARHGEF3, TALDO1, OXNAD1, NSMF, MAGEB3, ARHGAP10, CACNG6, MED17, SMIM14, TFPI2, CHPF, ARHGAP27, LRRC61, AVL9, MIEN1, ZC3H12C, OLR1, ASPA, AMZ2, ERBB3, MAN2B1, ANGPTL1, CMTM6, CEBPB, SEC11C, UEVLD, TM6SF1, ALDOA, PNPLA7, AEBP2, SLC1A3, SOCS6, TCHH, B4GALT6, HACL1, SMC4, CTSA, ATCAY, THBD, GNGT1, RFXANK, CREBRF, UBL3, VAMP4, TNIP1, ATP6V1F, MYADM, KRT79, SLC4A5, SLC31A2, SIRPA, HHEX, WIPF1, GAL3ST1, PRKAG1, ZBTB8A, DLGAP5, CADM1, POU6F1, H6PD, HNF4A, ELOVL3, COG6, PNPO, ITFG1, PTPRC, AKAP12, GABARAP, APC2, SMPDL3A, CORO1A, FLOT2, UIMC1, CSF2RA, LGALS1, MRTFA, ERBIN, PPP1R42, ZCCHC14, TMEM109, SAMSN1, LMO2, TMEM191C, MBD2, HES6, PHF19, MYL6B, CYRIB, APLP2, BCDIN3D, RSBN1, FAM174B, COL9A1, CAMK2B, KLF7, RAD51C, CTSH, PADI4, SLC25A37, CHD7, COL19A1, PMM1, PAQR7, TMEM47, IGF2R, CDKN1C, NUS1, SLC25A25, RMDN1, SPATA13, CTC1, TAPBP, CCDC102A, RRBP1, CD177, HAGH, CAMK1, ATP11B, CITED1, SIGLEC5, RXRA, CACNA1F, ACTR1B, UBLCP1, RS1, PTDSS2, PENK, TMEM40, IRAK4, SLMAP, SUGCT, PSTPIP2, RGS19, IFI30, DDX4, BIK, ADGRG3, NMB, CITED2, KCNE3, JMJD6, GLIPR2, HOXC8, RHOU, BARHL1, RHOA, SPATS2, MYO15B, GALNS, HPS3, SYT6, FUOM, ENTPD1, ARAP3, MEIS1, MXD4, PEX6, TSHR, RHOQ, RNF220, ATP2A3, PHKA2, IDO1, CPEB2, USF2, GPX3, GSTK1, PARP3, WWC1, KMT2E, SLC22A8, RNF19B, ITGB2, JKAMP, PDLIM2, LTB4R, SNRPD3, L1CAM, SH2D3C, SULT1C2, RNF5, CTNS, SORL1, FERMT3, KMT2C, PDLIM7, FOXI1, BMX, MEOX1, IFT57, NHERF2, DAPK2, RRP36, EVL, DOP1B, STX2, MYLK, SLC4A8, SLC52A2, CDK16, HID1, RIOK3, DSP, SLC6A17, UBE2A, EMC10, RAB29, HPCAL1, DNAH8, ARL6IP4, PRKCB, CLEC6A, JMJD1C, EFHD1, LAMP1, CERK, PLEKHG2, NUDT4, DNM2, DERL1, SNX20, DNAJC18, CD79B, GSR, IDUA, ARPC1B, SYNGR3, MAGED1, INMT, IFFO1, PRLR, CELF4, IL31RA, PPCDC, OPRM1, B3GALT4, CNR1, IKZF4, CHMP5, RUSC1, PI16, RALB, ABR, H3-3A, AMFR, AP1G2, CREB3L3, NRROS, PXN, NFATC4, DCX, CCR1, PHF7, ANXA5, TBK1, LAMB1, PNRC2, MYT1L, PGD, MEFV, SRD5A3, ARRB2, SKA2, MED12L, GNAS, APRT, NUB1, MEF2C, PBXIP1, ARID3A, TEP1, PBX2, SELENBP1, FCGR2B, DAGLB, WBP2, SYNE1, ATP6V1A, BAZ2B, EIF4G3, TMEM179B, DNASE1, SEC61A2, PRG3, TMEM51, SLC46A1, PTPRS, SRXN1, FGD4, APOC2, NCAM1, GDA, GAB3, AEN, BSCL2, HPGD, CDC42, HKDC1, SLC30A3, TSPO, CKM, MAP3K1, MFSD8, AFF1, PTPRM, FMO5, SLC35A5, P2RX1, MDM2, SIKE1, GALNT4, TCN1, DMC1, NDN, KRT80, SGCB, PLA2G15, HOXA9, NR0B1, EMP3, PCDH10, ESYT1, TCF4, GNPDA2, UBE2W, PPP3CA, PTGS1, STBD1, ADAM28, IGF2BP3, PPP2R5C, PELI1, CARHSP1, YAF2, GNPDA1, WAS, TMEM121B, MICAL1, TUG1, ABCC2, DOCK2, STIM1, PON3, LAMTOR1, ANKRD28, ELF1, HBP1, CLASP2, ARPC4, VAMP2, HEXB, GMIP, HMGN1, HSD17B11, TESC, CAMP, CFP, KHK, ATF7IP, CCND3, OLFML2B, MLF1, IRX5, DNAJB13, ARID3B, CPD, ADGRE1, LIMD2, CLDN15, BLTP3B, HOPX, GYG1, CCPG1, RBPMS2, ITGAM, ACTB, RPS6KA1, ATP7A, APOBR, TSC22D1, RAPSN, NAGLU, LMBRD1, SLC26A5, CPB1, SPECC1, NEDD9, SEC16B, RASGRP4, MAP1B, SLC2A8, LASP1, MMP15, RAB3D, SELPLG, PAG1, FBXO25, PRDX5, BTG1, ELMO1, NAPSA, PNLIPRP2, SP2, PLEKHS1, HMGXB4, CDS2, SEMA4A, DPP7, PILRA, HCLS1, NCF2, PPP2R5A, PLEKHG5, PPP1CB, SLA, TNNT1, PTBP3, HNRNPUL1, TTC17, KLF5, ATP1B2, ASF1B, UBL7, ANKZF1, KCTD11, SLC12A6, SLC7A2, BRK1, MYLIP, STAT1, MARVELD2, TMEM141, SRGAP3, OLFM1, SIPA1, TGFBR1, SON, SLC22A4, GABBR1, RELL1, SLC11A1, ARSA, PPT1, PPM1M, LIPA, PLEK, PKDCC, PYGL, GNAZ, AIPL1, PRSS16, GRIA3, MAPK3, TNK2, EXOC6, VPS26B
